Paper: PMC11082206 (part 2 of 2)
Source: Rummagene, which extracts columns of genes from supplementary tables. Genes are given as human symbols even where the study used another organism, and not in the table's order.

Column: 41467_2024_48053_MOESM7_ESM.xlsx-SupplFig5d-Unnamed_2
Genes (1937): CTNS, BRD3OS, USP8, SDHB, MACIR, ZNF587B, MLEC, SIRT5, CTPS1, ETFA, LRRC45, RNF214, BCL7C, MORC4, CCDC167, MFSD11, TK2, YPEL3, SRM, MAP3K3, ZER1, SEM1, CD58, CNTNAP1, NAPRT, ZNF714, PRMT5, JUP, MRPL52, PLXND1, PDCD2L, SIN3B, FASTKD3, TOP3B, ATXN7L3B, RPL36, RMND5B, CHCHD2, MAP4K2, LPCAT2, TARS1, MPC1, HDAC5, CDK5RAP2, UBA2, LBR, PYCR3, PLXNB2, ZC3H11A, SMG1, CENATAC, RCN2, RLF, RAB18, TARDBP, LRPAP1, MOAP1, SWAP70, ZNF275, UQCR11, NOL3, RALGAPA1, SPTAN1, ZNF581, BRD3, MTMR4, B4GALT2, CDH11, SERPINB8, DUT, ARHGEF25, GTF3C5, E2F5, SATB2, DNAAF2, PPIE, ZBTB41, TTLL3, IKBKE, STX16, EIF4A3, TSKU, ARRB2, DUSP18, SLC38A10, GALNT11, VHL, COQ7, GABPB1, PRMT6, CCDC71L, BIVM, NPIPB3, PAGR1, ZNF667, IMMP2L, SNRPC, NSUN3, ADGRB2, MCMBP, SOCS6, PPP1R18, ZNF48, OGFOD1, NT5C3B, SLC2A6, ZSCAN25, YES1, MINPP1, NUFIP1, ERAL1, MVP, NCKAP5L, TMEM209, PSPH, RIPK2, FUNDC1, SSH1, MANBAL, CRBN, USP48, RNPEP, ERF, GAS6, ZNF574, BAP1, PPCDC, RAD1, RBM34, CACFD1, TMEM161A, GPBP1L1, LRP3, KBTBD2, ZKSCAN1, TMEM50A, APTX, CADM1, CDK11B, BMPR2, AP4E1, PPA1, CDH24, MMP2, PSMD12, HDAC1, MTF2, SNAPC3, SNX13, THOC5, MANEA, E2F4, USP24, TSPAN3, OXCT1, TMEM107, CTDSP2, TMEM54, BUD31, PRDM11, RABL6, PPIL2, BCR, SAFB2, GPC6, GTF2A1, AHDC1, SMARCE1, MRPL32, FTO, CORO1A, ZNF2, SEMA3A, VPS33A, LCMT2, DHRS1, ZKSCAN5, UBE2E2, AGPAT4, ORMDL3, PSME1, BLTP3A, AP3M1, GOLGA8A, RPL19, SPDL1, ID2, GPATCH2, FIP1L1, LYST, SMARCD1, SYF2, MTRR, RER1, CERS5, CLBA1, MEGF8, NCBP3, ELOA, RABAC1, TMEM94, SLC61A1, PPP2R5B, EGFL7, PANK3, COL16A1, C14orf119, PTBP2, BUD23, PYGB, CAMK1, HTRA2, MED11, NCLN, TTC7B, SGTA, KCTD9, PAXX, SNX25, WEE1, PXMP2, SIGMAR1, VOPP1, CPT2, ECE1, ZNF362, ATP1A1, S1PR3, HNRNPR, ASAH2B, BORCS6, PPP1R11, ARHGAP42, PPIP5K2, ZNF776, RNF111, NKIRAS1, AQR, N4BP1, RFNG, ZPR1, ARPC4-TTLL3, DNAJA2, SPOCD1, ING4, CRCP, RARG, SEC61G, UFL1, PPP5C, PPP3R1, RXRA, KLHL27, PYURF, RXYLT1, EML4, FARP2, GCC2, NARS2, NIPSNAP2, SHISA4, EDF1, TMCC1, ZNF431, MLLT10, ETV4, LDAF1, UBP1, PER1, BMAL2, MFN2, TEPSIN, ESYT2, ANAPC11, IPO9, TPP2, HDAC9, LYRM4, MRPS17, ATOX1, SULT1A3, AKT1, RPL39L, GTF2F2, SEC23IP, NEDD1, FAT1, ADAM9, EIF3K, NOL7, LRR1, ZNF217, CTC1, BRMS1L, CCDC136, NOL11, ALKBH2, OLFML3, PPM1F, VAPB, TUBA1A, THY1, NOP58, ABCC10, ATP5F1D, TPST1, KMT2D, CASP3, TRADD, KMT2C, SMARCC1, EDEM1, CMSS1, AKTIP, DAPK3, BROX, IST1, TRIT1, STAG2, TRMT61B, AHSA1, PPP2R5C, AP1G1, UGGT2, RPS15A, DYNC2I2, SRGAP2, ZNHIT3, CHD3, MIGA2, STX1A, NUDT12, NOTCH1, ITFG1, CAPN5, BID, YARS1, SPEN, GAS2L1, ZNF232, PUM2, LYPLA2, DCTN3, DNTTIP1, NSMAF, FXR2, CYB5B, RPL7A, SETD5, COMMD1, PPARA, HLA-A, STX4, RPL22L1, CEP112, AP3D1, NEURL4, ZNFX1, TRIB2, SNRPN, NHSL3, ALYREF, CCT4, EMC6, NRF1, CRAT, SLC66A3, DNAAF10, BTBD1, MVK, GSK3B, GAMT, ZNF583, SLC25A10, EIF3D, PLD2, WDR12, MCM7, OBI1, IRF9, FBXL8, RCHY1, KDM6B, ZNHIT6, SFT2D1, CES2, BCAT1, TOM1L1, NSUN5, MED1, DYNLT1, ID3, TIMM23B, CLSTN1, PRKCA, DHX16, NUP107, UAP1L1, FBXO44, LYPLA1, NHP2, SKA2, YTHDF1, TSFM, CFAP97, DOCK9, ARL4D, ITGA3, EIF4EBP2, ESCO1, CIC, BCL10, TMTC3, CLIP1, GNA11, TAX1BP3, RAB9A, VPS11, KAT6B, CEP290, ZNF3, HIPK1, TM9SF4, RASSF3, NDEL1, MPHOSPH9, ACTB, SLC26A11, SLC2A4RG, SUCLA2, TBC1D16, MED4, FAM222B, CD68, HFE, MIIP, RDH13, CSNK1G2, TANC2, HMBS, WDR5, CACNB1, SCO1, NSMCE3, AKAP11, CMTM4, ANGPTL2, MT1E, AJUBA, MOCS2, IDH1, WTIP, ABHD13, PELI1, POLR1H, TYSND1, ARFGEF2, PEF1, MDM2, PITHD1, PCSK7, COL1A1, TRIM32, RECQL5, PRKAR1A, ZBTB8A, KIF22, HJURP, IRAK2, MMP14, POMZP3, ASPSCR1, YDJC, NBPF3, VPS8, SZRD1, RABEP1, NIP7, SLC25A30, CSGALNACT2, NFAT5, SNX6, CCDC28B, ADK, CHD2, AKR1A1, THOC2, TTC4, TAP1, IFI6, EMC3, LSM7, MPP3, ATG2A, DHX30, DDX49, TMEM87A, IFFO2, TCHP, CCDC25, SCAP, SRC, ADAM10, SPPL3, ATP6V1F, SESN2, NBEAL2, PYCR1, SAFB, NDUFAF8, MDC1, RB1, TRIM4, GET4, NMT1, CEP104, P4HTM, MTSS2, STAT5B, LARP6, IFI27, MMP16, GLE1, PHACTR4, AHCY, TLE5, IRS2, FKBP10, WDR48, RAI1, NTMT1, INO80B, ASL, NFATC4, LMTK2, GTF3C4, ARFRP1, APMAP, LY6E, ANKRD44, DCLRE1B, LGALS8, UBIAD1, CKS2, MYH10, CCNE1, MIEN1, ZNF418, SGSH, TRIM39, CDAN1, KIF9, PPP1R12A, CNTROB, AMFR, ZDHHC20, RPL36AL, TRAPPC6B, MATN2, FURIN, PRH1, BSDC1, TBC1D15, USP30, SGMS1, INO80E, PDRG1, PINK1, CD2BP2, LPCAT4, SAXO6, MKKS, CDC42EP5, ACO1, WIPI2, GPI, MEGF9, AGTRAP, C19orf25, ZNF814, PLEKHF1, OTUD3, DYRK2, EEF1AKMT3, TSLIG1, KLHDC10, BTBD19, NDOR1, AP4M1, PRADC1, NPDC1, KAZN, STEAP1, CNKSR3, ZFC3H1, MEPCE, P2RX4, MNT, FRA10AC1, FAM219A, COPG2, ZBTB4, GALT, RBL2, ZNF514, UBR7, EEF2K, ATF5, PIKFYVE, PSMB6, TTC38, ACTG1, P3H3, MICOS10, GANC, VPS51, NEDD4, AGO4, RAD51, MOGS, AP1B1, CTTN, PPP1R35, RPS29, NEDD8, DSTN, STX12, ETFB, OGFOD2, DNAJB1, DPY19L3, OXA1L, ARHGAP29, CCT6A, MON2, SMIM10L1, DCP1B, DNAJC17, RETREG3, GNB3, CEP43, AACS, NFIC, TUBE1, DTD1, ATP6V0A1, ZCCHC8, ABCC4, POLR1C, CDCA3, UBE3A, BRD2, ZBTB35, TRIP12, R3HDM2, ATOSA, PLA2G15, PGAM5, PPDPF, NUP188, OXLD1, TTF1, PAFAH1B3, HECTD3, RSRP1, PSIP1, RBBP4, HLA-B, VARS2, HLA-E, TXLNA, SORD, MEST, TNFRSF25, HIVEP3, NUP88, ZSCAN29, ELP6, COMMD7, CETN2, ZDHHC1, DOLK, RIC8B, RPAIN, RPP21, PRPF40B, ARL13B, KLHL12, ZDHHC17, ACER3, WDR81, CCZ1B, UNG, PHKB, ASPHD1, TAF6, ZNF766, TNS3, ISYNA1, DNAJC8, NUP93, ATG16L1, LIPA, TPRN, ADPRS, MIS12, NCKIPSD, SF1, MAP7D1, DERL2, URI1, TERF2, NFATC3, SRR, PAFAH1B1, SLC45A1, PMS2, ARL2, BCDIN3D, DEDD2, FAAP100, GAA, ZNF267, MTFMT, POMGNT1, TBC1D10B, SRF, DNTTIP2, USF2, WSB1, ZRANB2, TRIM62, ERI2, KPNB1, CYB5D1, TPT1, RPS19, CALU, WBP11, DPH7, PIK3R3, GEMIN8, SKIL, COL7A1, AGA, AP4B1, ZNF23, ZSCAN21, KRABD5, SMARCAD1, MTMR14, PTRHD1, SMG6, GPHRB, PRKCI, NSDHL, ITCH, PSMD7, ARIH2, MRPL41, ACIN1, MRPL37, QTMAN, ABCF1, LGALS1, B4GALNT1, ZNF606, TRAM2, SELENON, IER3, ALDH4A1, ITPK1, MATCAP1, ZNF264, SLC25A13, TIMM13, MDFI, ARPC1A, EIF4A1, ATP6V1E1, TOE1, SCAMP1, ZNF671, MIPEP, CEBPD, TBK1, EVA1B, ALDH1B1, POGLUT2, YKT6, CENPX, SNRNP27, ISCU, RBM41, KIF1C, SIK3, DCAKD, TM9SF1, MDP1, EXOC4, ZYG11B, EFHD2, AEBP1, ENDOV, DOT1L, POLR3E, HINFP, SEZ6L2, NUCKS1, NECTIN1, ARL16, MBD6, B3GNT2, ABI2, TTC31, ZNF318, SRSF10, IPO4, PDF, MYBBP1A, ZNF106, CASP9, BRPF3, MED30, MRPL53, TMEM14A, B3GNT9, ABHD11, YTHDC1, CCND1, HBP1, PGAP1, NCOA1, PIGW, POLH, KITLG, BRPF1, GALE, ZNF789, MINDY2, TPRG1L, BUD13, SEMA5A, COA7, HES6, GSDME, AGO3, WBP1, FAM229B, GNB1, SEC31A, MAFG, PLSCR3, MTHFSD, ZNF316, HNRNPA0, PRR3, SET, PAM, ZC3HC1, PPP1R12C, CIPC, PSMD14, ZNF85, TMEM141, ATXN3, PPP1R15B, STK40, CARF, TSEN54, ADAMTS1, ORAI3, POLE, PDPR, EIF5A, MTRFR, GOT2, SURF6, FOXN3, ERMAP, SLC25A42, AUP1, UBE3C, ATAD1, ILRUN, SETX, MICAL3, DLG4, HLA-C, HSPB1, MYC, RSBN1, TUBGCP4, ZNF580, CKLF, RIC1, RPL11, NUB1, FBXL18, SYNC, HAUS7, DFFB, NCAPG2, HEATR1, LMBR1L, DYNC2I1, CCDC18, RERE, MED18, THRAP3, MRTO4, RIDA, POMT2, PWP1, CEP170B, HP1BP3, SETD2, RBBP9, NOP9, VPS18, RBBP5, RABGGTA, SNAP23, JMJD6, C1orf53, RPGRIP1L, CRNKL1, KLHL18, ATP5MF, GFUS, MTHFR, IRF2BP2, NSUN4, WASHC2A, LLPH, AZI2, PSMB5, SLC25A11, GON7, IRF2BPL, HAUS2, MAD2L1BP, KDELR2, RPS10, AIMP2, THOP1, POFUT1, LRP10, WRAP53, ZFHX4, TAP2, MPDU1, H2AX, ICMT, EIF2B3, RAB23, ELMO2, FHOD1, EXTL3, YIPF4, TOP2B, ZMYND8, ZDHHC4, METTL16, EIF2S2, PDAP1, NAE1, IPO11, MLLT3, ZNF436, POLR2A, BAZ1B, SIN3A, TZMP1, POFUT3, ACYP2, ACTN4, B4GALT5, CENPS, PSMA2, YBX1, UBXN2B, SIVA1, GADD45B, THUMPD3, MXRA7, EHD1, XPOT, UBAC2, FAHD2A, PPP1CB, BAHCC1, TP53I11, SORBS2, MTFR1L, FBXO6, ACOT7, RALGDS, DVL2, KCTD18, SLC4A7, NUPR1, DNAJC21, ATP23, DDX27, DNAJC16, POLR2E, SDF2L1, CMAS, B4GALT7, PCGF1, LIG4, RABGGTB, C1orf50, RWDD4, MED22, STRADA, ZNF211, SRP68, RAB11FIP5, RILP, SSU72, VKORC1L1, VPS36, POLG2, DNAJA1, EPN1, CHST11, SCAMP4, GTF3C3, SCMH1, METTL23, ADNP, GSK3A, DNPH1, KPNA6, RPP25L, RBM33, VPS13D, LYSET, CDKAL1, SLC43A2, ACP6, PEX10, SBNO2, GLMN, MTAP, DDAH1, FBXW5, RPL22, ZNF394, CKAP2, TNPO3, TMED5, AFDN, RNPC3, BCL7B, OPA1, MAP2, TSPAN14, CCDC12, RPTOR, PELP1, GNL1, INTS15, ITM2B, BRI3, RBM23, RAN, ABHD12, STK35, MRPL20, DUSP3, LSM8, DPY30, CTDNEP1, NLRX1, PTN, DBNL, AGO1, TRIM22, RPS6, MIA3, TLE4, HNRNPAB, SUMF2, ABCD1, REXO1, ZNF507, DFFA, AHI1, KIDINS220, OGG1, PTEN, PCYOX1, CHRNB1, LOXL3, WHAMM, MFAP2, CIAO2B, LRRC57, USP42, NSFL1C, P4HB, CPSF2, GSDMB, UROD, GORASP2, ZNF587, POM121, GIPC1, TJP1, SLC30A6, USP5, EMC9, CYCS, OFD1, ARPP19, DHX8, FBXL19, SURF4, MYG1, CAPZB, DNAJB6, SOX4, COG8, PIP5K1C, PICALM, C1QBP, PITPNC1, DDX42, UBR2, PLPP3, FAM76A, TUBA1C, FKBP8, RNGTT, ATP13A2, PTMS, AQP1, DOLPP1, MRPL12, PXDN, NOMO2, MEMO1, SMO, TMEM203, OSBPL10, MTLN, FAM217B, QPRT, ASS1, ANKLE2, MARCKSL1, PLOD1, NUDT21, MICU2, SSBP4, OSBPL8, NDUFB1, GTF2H4, GPS1, CAPN10, CLCN6, RTEL1, SPTLC2, SLC25A4, IFIT3, G6PC3, U2AF2, SMIM26, GEN1, FLOT1, COMMD4, ATG101, BTBD2, RABIF, ARHGDIA, LRRC8A, PEX2, ASB6, COX7A2L, NISCH, SUGT1, UNC119B, CBFA2T2, PITPNA, PYROXD1, MELK, HIRIP3, SCFD2, NUP62, TP53, WDR26, NCOA4, MRPS18B, ZFP28, ENO1, VIPAS39, GOLGA8B, TARBP1, CBARP, PPIH, RNF216, NCOA3, MIA2, RPS15, ZGPAT, SIRT7, ACTR3B, AKIRIN1, TRUB1, MAPDA, KDM4C, CBFB, SPOCK1, WDR82, FANCL, CNRIP1, PPIG, AK2, ZFP64, CDCA5, FASTKD1, TRAF2, BIRC6, ZBTB40, ABHD3, TRIP11, CMTR2, WIPI1, TWF1, OXSM, PHF23, CYB5D2, STMN3, CDK5RAP1, CCN1, PSMC3IP, TMED8, G3BP1, PFDN5, SPOUT1, OSBPL3, ZNF524, COX14, GNS, NDUFS5, UBR4, RPUSD2, VPS37B, HNRNPF, C1orf174, PTPN23, DCBLD2, DNAJC10, ARMC6, DHCR24, MAPK3, MIDN, NLRP1, CLUH, FAM174C, EIF2AK1, ELAC2, HDGFL3, TRIM37, PAPSS2, GPD1L, DDOST, DTX3, ZNF623, RPS25, NDUFB6, VAC14, LONP2, METTL9, LENG8, ZDHHC9, TUBG1, TXN2, PEX14, C2orf42, OAZ1, ARPC4, AGPAT2, TRNAU1AP, THAP6, BRK1, BCL2L13, PHLPP2, SUSD6, COPS6, PRIMPOL, TBL2, PCYT2, RLIG1, LOXL1, IFT54, CHMP4A, ARL6IP1, COG3, TBC1D7, TMEM181, GLTP, CEP164, RIOK2, CAMTA2, MOB3A, ZNF582, RAB29, DPM1, TMEM69, DHX33, METTL1, ZNF586, FHIP2A, RIN3, TRIQK, CDKN2AIP, SAP30BP, NRM, TMBIM4, TMEM256, WDR43, CAMKK2, IPO13, ATXN1L, UPF1, BMS1, SNRPE, SLC35H1, BACE1, SLC2A3, RNF34, DYM, ARMC5, TAOK2, LSM10, MAPK1, ITPRIPL2, SIAH1, BLCAP, FLOT2, YWHAG, CCDC32, USP15, NUDT15, ZNF655, CDK12, RNASET2, TUBB, CLN3, NDUFS7, PRDM2, DDIT3, TBKBP1, XPO5, TCEA1, SLC41A1, SUGP2, PDP2, ASB1, PUDP, CYB561, ING2, NLGN2, MACF1, ITFG2, CCDC47, DCTN2, REXO4, ZNF526, BRIX1, ATP5IF1, UQCRC1, MYO5A, TUBB4B, BCAR3, FOXP4, GPX4, DCTPP1, RUSF1, EEF1D, PDLIM5, CNTLN, FAABTP, TMEM208, GLB1, GMEB2, PLEKHJ1, PNRC1, C14orf132, CCDC137, LIN54, ZNF71, SNX15, FARS2, SCP2, ZFYVE19, CMC1, SHISA5, PTPA, DNAAF5, LRRC41, SYNJ2, ALKBH1, TMEM218, PFKFB4, SGF29, ATP5MF-PTCD1, CAVIN1, ETNK2, SAC3D1, USP12, GOLGA3, TIA1, TMEM59, CDK4, ALG2, PLEKHH3, GMPR2, CD2AP, SGSM2, HMGA2, MAN2A2, RGS12, GPR108, ZZEF1, ELL, ENO3, TGFB1I1, CUL9, NAGLU, LMNB2, SUN1, CASKIN2, REX1BD, ZNF417, TUBA1B, RIMOC1, SLC6A9, MTA3, KDM5B, DOK1, PHTF1, MLH1, MACO1, FICD, TNFSF12, PRKAG1, VPS39, SPTSSA, MCRIP1, TOMM20, PGD, MDM4, PABPC4, CENPO, FKBP4, MYH9, IFI27L1, GCLM, RNF31, PDXP, DUS1L, TINF2, TRAPPC2, BOLA2B, PPT1, TRAPPC14, C2CD2L, ZNF138, KLF16, TRMU, CEP131, OAF, PRRC1, C19orf12, LRRC42, UBE2C, PLK3, OSBPL9, NAMPT, SLC26A6, RPN2, RAC3, MGAT2, TRNT1, SIRPA, CAMK2N1, MLF2, PNRC2, ICE1, ZFPL1, RHEB, SENP3, CPLANE1, AEBP2, YWHAE, RPS6KA2, P3H4, MEN1, RAB22A, INF2, GABBR1, TRAPPC1, VRK3, ROCK2, KSR1, TMEM237, NFIB, MRPS10, ARPC1B, ZMYND19, PEX26, OSCP1, SOX9, MUL1, KCTD11, SLC66A1, SLTM, EXT1, SRSF5, OS9, C6orf136, CHCHD3, CHMP4B, SLC25A20, TOPORS, C12orf43, RANGRF, LIMA1, GNB5, PHC3, SEC23B, PRDM4, PPP6R2, KXD1, WASF2, SPATS2, CCZ1, BBS5, EXOSC10, APP, CDIPT, RPS21, PPP4C, MXD1, DDX24, MIB1, LRRC47, MOCS1, CIRBP, VAMP1, CTNNB1, ARL6IP4, ZNF471, MCRS1, RPL21, SCFD1, TM2D2, MRPL15, SLC38A7, CNPY4, BAIAP2, TRIP10, NASP, SLX1A, SECISBP2, FRG1, PRKAR2A, RPL15, RBBP6, KLHL9, ENTPD6, MMAB, CPSF4, TRIOBP, HAUS4, FYN, PHF12, BRD10, UBA52, BOD1, SAR1A, UBE2G1, THAP2, PILRB, PPP6R1, SURF1, KANSL1, PSME4, EFEMP1, VAV2, DCXR, ADPRM, TIMM17A, TNRC18, NUDT11, DZIP1, GEMIN2, ZNF821, GGA1, NELFB, IGFBP5, GTF2A2, UTP14A, FOXJ3, STAU1, CCDC82, NFXL1, PDCD5, PNO1, ZDHHC12, MRPS5, BCAP31, HIKESHI, IP6K2, CNIH3, SPIN1, PPP1R10, CDK3, TECR, HNRNPA1L2, SPAST, EPM2AIP1, TWIST1, SHB, PHPT1, TSC1, SLIRP, E2F6, P3H1, SLC7A6, ZNF256, VPS4A, RPS10-NUDT3, TACO1, SAT2, TBC1D13, HSD3B7, EMC1, PDK2, IGF2R, ATAT1, TMEM39B, LDLRAP1, GGNBP2, MKNK2, TADA3, C15orf40, GNA12, HELZ2, PNN, PSME2, POLD2, FBLIM1, GIN1, HOMER3, EED, SEC23A, GPALPP1, CRTAP, RAP1B, XIAP, NOM1, RNF8, EIF3I, ZBED6, CDCA4, CCDC50, ANKRD27, STAT3, FOCAD, ATP6V0B, VAMP2, KDM6A, KCTD13, GSTZ1, NBL1, ANAPC5, H2AJ, COPS7A, CCNL2, SART3, GIT2, IFI27L2, TSPAN31, CDKN2A, PRKAR1B, ZNF626, ABCD3, KHDRBS1, LPP, SVBP, GABARAP, TNRC6A, ELP5, CSRP2, CDC42EP1, SPG21, PRR11, PRPF8, HSPG2, ZNF771, MAZ, PLAGL2, MTOR, PTP4A2, LAMTOR4, SNTA1, PBK, TEX30, DOHH, INPP5K, RBIS, NR1D2, TMEM17, AURKB, CAP1, CSE1L, ENDOG, NAA38, ASIC1, S100PBP, DNAJC30, H6PD, IL11RA, ITGAE, ZNF865, LRIG3, CMTR1, ATAD3A, SH3BP1, ACADM, TJAP1, GLRX3, ARHGEF1, MMUT, DIABLO, NFYA, CNOT1, E2F7, TAF1A, DAGLB, ZBTB17, FZR1, PFN1, DPH2, CCDC142, RPAP2, NADK, SLC25A51, EIF5A2, GPT2, NPIPB12, SPR, GCLC, LSM12, DPAGT1, SNRPG, IFT25, SRSF2, AURKAIP1, TUBG2, PRDX1, SH3GLB2, TMEM219, STK17B, ECHDC2, AP3B1, TIMM23, SPPL2B, ARFGAP1, CDPF1, CHD9, IFIT5, MT1X, TSR1, SPATS2L, SNRPD1, TSPAN5, RANBP6, RNF167, MT2A, CDK13, STX2, UQCRH, MBIP, NPLOC4, DCAF7, BOLA2-SMG1P6, GTPBP2, SURF2, SF3A2, LRRC49, CAND1, RAPH1, DDR1, EAPP, B3GALNT2, ARRDC1, GUSB, ZSCAN5A, EGFR, ZNF473, TRAPPC3, POP5, LYRM1, JAZF1, AKR7A2, TLCD5, MUTYH, MDGA1, SPIDR, FIZ1, LPIN1, OSBPL7, MMADHC, TIMCC, PSMB8, CEP41, CPEB4, TRAPPC11, CCT7, PRMT7, FOSL2, ANKFY1, CBL, SMC6, DNAJC3, SLC7A6OS, ATAD3B, NIPAL3, ERCC5, UXS1, CHMP6, SEC61B, LIMD2, MRC2, DMAC1, DYNC1LI2, C1D, NOL12, IFIT1, MYO19, ZNF579, PRKAG2, ZNF143, ABHD17A, HYOU1, DUSP22, EHMT2, YIPF3, HDLBP, GPCPD1, MEX3D, PRIM2, DHRS11, AIDA, HGS, ANKRD13A, STK11, NECAP2, CCDC106, KIAA2013, EPS15, TRAPPC4, TRIM26, RMDN3, CMTM3, MAN2C1, POLM, MINK1, HMGCS1, ABCA2, MAD2L2, MYEF2, AAAS, JRKL, SSBP3, RASSF8, MBD3, ALS2, RACGAP1, ZNF691, BBS2, SPAG7, SRSF4, RPL30, CRTC1, SULT1A4, IRF2, SLC35E3, PPP1R9B, RNF11, SFXN5, PHYKPL, ZNF384, RAB21, RPUSD3, ZBED8L, ACADVL, PPCS, CMPK1, CORO1C, ZNF784, SMYD5, DDX31, NCOA5, WRAP73, DIMT1, RALY, FZD1, BNIP2, RAMAC, SHPK, CEP83, POP1, TMEM101, PFAS, TECPR1, ILKAP, RNF19B, TMEM131L, NGLY1, MIB2, TMEM234, GPS2, CYP20A1, PIP4K2C, NSMCE1, COPE, ZNF12, KIF1B, FBXO42

Column: 41467_2024_48053_MOESM7_ESM.xlsx-SupplFig5d-Unnamed_12
Genes (1584): SMCO4, RAB2B, USP15, CNRIP1, DYNC2I1, COASY, ATP5F1D, WDR81, ANKRD44, GNA11, S1PR3, MPDU1, EEF1D, ZDHHC20, DAPK3, POLD2, DDR1, IPO4, LRRC41, OFD1, FAM76A, PTMS, RLIG1, OGG1, AEBP1, RNF31, C6orf136, FOXP4, BACE1, DNTTIP1, ZNF18, EML4, ZNF12, TUBE1, FKBP8, PLSCR3, MTRF1L, SLC41A1, TAF1D, FARS2, TMEM107, ZNF106, SHB, ZSCAN25, TEPSIN, LLPH, P3H1, USF2, LGMN, PICK1, PDCD5, PGD, SNRPG, ATG101, TUBA1A, ZSCAN29, TBC1D7, CCDC47, PCYT2, OBI1, EED, GIPC1, ZBTB35, CLSTN1, CYB5D1, TMEM17, ADPRM, MTMR14, AKIRIN1, ID3, CHCHD3, ARPP19, ARHGDIA, ASIC1, HIVEP3, PLOD1, FXR1, GALE, TYW1, SLC4A7, SLC66A1, C1QBP, TAP2, GAMT, ABCF2, RNF214, BCAT1, ERMAP, PHPT1, ASPSCR1, POLR1C, MIGA2, TAF9, GMEB2, MED17, MPP3, CHD1L, YDJC, USP12, CKAP2, AP1B1, UGGT2, STK11, HLA-E, WBP1, NOPCHAP1, FAM222B, BUD31, SRR, HGS, ZCCHC8, PTP4A2, ILKAP, FSCN1, MMP11, NEURL4, BID, PSMB6, MLF2, MBIP, CNPY4, TXLNA, ZNF574, RPS29, MRPL54, CADM1, SMARCB1, PHKB, EIF2AK1, SEC31A, EPG5, SHPK, SIK3, ARHGAP11A, P2RX4, HYPK, FBXO44, FKBP10, PTPA, ABHD12, P3H3, B4GALT5, TLE5, RBL2, PRC1, CEP295, NFYA, TPM2, SLC30A6, EIF4EBP2, SH3BP1, PYCR3, TMOD3, RPS6, LRPAP1, CSRP1, SLC25A11, IFI6, DDX39A, ZMYND8, MINDY2, GALNT11, NLRX1, GAS6, METTL9, DUSP18, METTL16, PPP1R10, ZNF318, ACTB, TPCN2, PPP5C, GNB5, SDF2L1, TINF2, C15orf40, MANBAL, ENO3, ZNF814, WEE1, MORC4, MORC2, C1orf174, PRADC1, PIP4K2C, NAGLU, ATP5MF, MRTO4, PAPSS2, UBR4, AHSA1, EFEMP1, INPP5E, CCN1, PPIP5K1, ZNF587B, CDCA3, TRAPPC1, TUBGCP4, BRIX1, MCAM, TUBG1, LRCH1, ZBTB4, FOCAD, PELP1, PRDX1, ATP6V1F, C2orf42, ELOA, ZSCAN21, TCP1, CDK4, JAZF1, LTO1, DYNLT1, EXT1, SAFB, B3GALNT2, HILPDA, ZBTB41, ARPC4, TSPO, ANKRD13A, TMUB2, DPH2, NCOA3, KAT2A, WASF2, TRIM22, FTO, NFATC4, CLUH, SZT2, NUP188, EIF5A2, RAB21, STK40, GCC2, ATXN7L3B, ZNFX1, VPS36, TMEM59, MINK1, DTX3, SNX8, KDM6B, MAFG, PAFAH1B1, MTOR, PTEN, HMGCS1, FOXN3, PITHD1, IBTK, MECR, MAP3K5, TRIT1, SPSB1, E2F6, MMUT, RABIF, PARP8, TOM1L1, GLE1, BIRC6, RERE, KIAA2013, GIT2, MIDN, TNRC18, BRD10, KRT10, ACADVL, FRA10AC1, MRPL52, CHPF2, STX16, LYSMD2, CTPS1, XPOT, GANC, MXD1, MINPP1, YIPF3, PPT1, PSMB8, RPS25, GOLGA4, FAM217B, HDAC5, NKIRAS2, FURIN, ABCA2, STAT5B, LONP2, EXOSC10, BAP1, HBP1, SPOCK1, METTL2B, CDH11, NUP88, FARP2, HECTD3, ZDHHC4, ZDHHC1, DOLPP1, RPL22L1, POP5, APP, RARG, TPRG1L, RBM34, ADIPOR1, LOXL1, MDFI, RIPK2, TARDBP, FUNDC1, CYB5D2, NSUN4, ISYNA1, CBARP, IRF9, STAG2, LMNB2, COA6, UBE2G1, ZNF217, TRIM32, ZNF143, CCDC25, KIF9, CDK7, VIPAS39, ZFHX4, ILRUN, FASTK, MAD2L1BP, PLK3, SENP3, BNIP2, ELP5, SNTA1, ITCH, CEP43, C1D, MTR, NCAPG2, ZNF384, TRIOBP, SH3GLB2, ATP6V0D1, PEX14, PFAS, SBNO2, PPP6R2, MIA2, NUDT21, RAP1B, KANSL1, DCTN3, ARPC4-TTLL3, DNPH1, SNAP23, BCL9L, UTP14A, CHD8, ELAC2, AP4E1, DPY30, ACTN4, RABGGTB, DDX42, AKR1A1, CAPN10, DNAJC8, DHX8, TSKU, ALYREF, FAABTP, PFN1, UQCR11, TMEM209, CIRBP, APBA3, KIF1C, PRIM2, ABT1, CD2AP, LYST, ZNF417, LARP6, CEP41, DUS1L, LZTR1, GADD45B, TBKBP1, NBL1, C14orf119, LRP10, B4GALT2, GPBP1L1, INPP5K, TCHP, MIS12, NCKAP5L, MAPDA, ZFC3H1, AKT1, TFDP1, PRR3, TRAPPC3, SORBS2, ZNF138, TLE4, EFHD2, NBEAL2, HYI, TMEM69, BCL10, LSM12, SPR, TMUB1, NPIPB3, TMEM39B, WRAP53, ATAT1, ORMDL3, CALU, MIB1, DNAAF2, CMTM4, MCAT, CYB5R1, TSPAN3, SLC25A51, RBM33, SPATS2, CCZ1, C2CD2L, FAM229B, MEST, CEP104, SLC61A1, CERS6, TMEM218, SRM, CCDC136, IPO13, CCNH, MIPEP, RPS17, BOD1, SRSF4, SEC16A, SAP30BP, TMBIM4, TTLL12, MLLT10, HM13, DPAGT1, MNT, RECQL5, RPP21, VAPB, PI4KA, CMC1, ACLY, PKN1, STAMBPL1, PCYOX1, LRRC42, RPL36, RAB9A, RAD51, OSCP1, MPHOSPH8, MAP7D1, STRADB, CENATAC, SF1, CHST12, CLIP1, CDK5, SCG5, COG3, DBNL, PRMT6, G3BP1, MFAP2, SPIN1, LIG4, NAE1, ZNF322, RABL6, MEPCE, RNASET2, TBC1D16, ZSWIM6, ZNF565, PSMB5, LRRC47, TUBG2, FICD, PHC3, PNO1, CNTNAP1, SIVA1, B3GNT2, SLC39A3, ZNF586, SVBP, INTS15, MEN1, LRR1, CRAT, RIPOR1, SRGAP2, KLHDC10, RLF, PTRHD1, FHIP2A, IFIT1, C1orf52, ARHGEF25, FBXO42, PBK, WIPI1, ZNF507, KPNB1, IDH1, DCXR, SGTA, CMTM3, TMEM101, RNF216, CAP1, CNTROB, IFIT5, PLAA, TRNAU1AP, CENPO, MRPS15, TTC7B, ASB1, CCDC137, PIKFYVE, REX1BD, FZD1, TRIM62, FRG1, POLR2A, ING4, MRPL32, CCPG1, PPM1F, GPCPD1, SUCLG1, IFI27L1, KDM4C, BCR, TMEM208, SSBP3, ZNF511, CPLANE1, AUP1, AGPAT2, CEP170B, EPM2AIP1, ZNF3, THAP7, PITPNA, SART3, ZER1, MTA3, BROX, CDK3, CCHCR1, CARD8, NDUFB6, SMARCE1, TPP2, MYO5A, AGAP3, KLHL12, TAX1BP3, CKS2, CNP, USP8, SDHB, SETD5, GRAMD1A, MED1, KLHL36, WAPL, WTAP, SPPL3, LSM10, KCTD9, RIDA, CEP290, KPNA6, WRAP73, CAND1, MDP1, FUCA1, ALG2, ADGRL1, DOLK, DYNC2I2, ATP5IF1, RILP, SRP68, MCRIP1, DUT, ZNF691, LRRN3, KXD1, CNTLN, PRPF40B, LMBR1L, LRRC57, CACNB1, METTL1, RPAIN, EIF2S2, SLC43A2, TUBGCP2, AP4M1, TP53BP1, CUL9, NKIRAS1, MYC, PCSK7, MDGA1, SLC30A5, FBXW5, OAF, SPAG7, RAMAC, SLC2A3, SSPN, TWIST1, USP30, RCC1, MRPL37, ACOT7, AATF, PPP2R5B, SECISBP2, FANCL, GRK6, IFI27, GSTZ1, CNKSR3, CEP131, LRIG3, QTMAN, PRKAR1B, ZNF256, CRTAP, DFFB, ZNF684, AKR7A2, UBIAD1, TRAF2, KITLG, ANKFY1, TRAPPC4, LIPA, CCDC82, EIF2B3, NR1D2, RNF167, DNAAF10, LY6E, MAP3K3, MKKS, THOC1, GABARAP, VPS18, EMC6, SLC35E3, NOL3, DCUN1D5, MDM4, TMED8, NUDT11, ZNF655, RMDN3, EIF3D, OXA1L, BKGD, WDR82, PPIL2, GTF2A2, TMEM248, IKBIP, UNC45A, TAGLN, IQCE, SLC38A7, RANBP6, PEX7, PPA1, PPP4R3A, WHAMM, NUP62, RPS10, RIMOC1, HNRNPA0, NECTIN1, SCO1, SNRPC, BAHD1, PRDM11, DBN1, SETD2, PPIH, NUP107, AIDA, CAMTA2, TSPAN31, DLG4, HDAC9, PPP1R11, SPAST, SLC35G1, HELZ2, CHMP4A, CMPK1, SNX21, RPL11, DERL2, MYBBP1A, HIKESHI, MAP1A, TTLL3, GLTP, CPSF2, FIP1L1, HAUS2, TOP3B, SERF2, PSME2, LRRC45, COX14, AJUBA, UBE3A, GEMIN8, SCMH1, EIF4A1, MLH1, PUDP, RIC1, SLC25A30, CENPH, SPATS2L, MYEF2, ENO1, CHRNB1, EOLA2, DDX56, MMP14, ARFGAP1, CIAO2B, SLC6A9, SLC26A11, ZKSCAN1, LIN54, PHF23, CTNS, PRRC1, CTC1, DNAJC7, IVD, LGALS1, UBE2C, HJURP, VRK3, ITFG1, LOXL3, RABAC1, MIA3, PEF1, NUB1, LBR, PLEKHJ1, PRR7, LEO1, LCMT2, TP53, RABGGTA, CCDC142, POMGNT1, TRIP12, PYURF, ARFGEF2, AQP1, GTF2F2, MDM2, EXOG, DTYMK, ZNF671, TRIQK, TK2, DGCR6, HSPG2, MICAL3, EXOC4, LRRC8A, TUBA1B, DPH7, NOL4L, GOT2, FHOD1, RGP1, MAPK1, SRC, TDRD3, MRPL18, DHX16, MACIR, ZNF264, NFXL1, VPS11, EPS15, UBP1, UAP1L1, TACO1, BTBD19, HIBADH, ARFRP1, IP6K2, ARHGAP42, POMT2, LSM7, PXDN, PTPRF, IPO9, RAB29, DNAJC21, PIK3C3, HAUS4, USP42, SUN1, RAD51C, SF3A2, FAM219A, GLB1, TUBB, ZNF473, EDF1, STAT3, CASP8, TOX4, PRPF8, AEBP2, FBXL8, WASHC4, SAR1A, FLOT2, CHCHD10, NDUFAF8, ABI2, EEF2, SBDS, ADAM10, RPL22, SNRNP27, JRKL, SLC41A2, TSPAN14, NEDD8, ETFB, WDR43, MRC2, CCND1, BRPF1, MAP3K7, MCRS1, PRKCI, SESN2, DOK1, CREB3, H1-0, MBD6, THOC2, LYPLA2, YTHDF1, CDAN1, LMAN2, TRNT1, MOCS1, STMN3, SIAH1, NFIB, GAA, JMJD6, COL16A1, POP1, HYOU1, CTDSP2, DDX1, PRKCA, BAHCC1, ANAPC11, KIF1B, DHRS1, HLA-A, MGAT2, UNC119B, PTBP2, CSE1L, NCOA1, CENPS, RAB5C, LIMD2, CHD2, LAMTOR4, HLA-C, PEX2, TIA1, C1orf50, ATP5MF-PTCD1, ANGPTL2, RNF111, ICMT, PHACTR4, OS9, CAPN5, CNOT1, TTYH3, GPALPP1, PLD2, P4HB, ZZEF1, EVA1B, MRPL10, SIDT2, TSFM, TTC31, MEGF8, TAX1BP1, CLPTM1L, EIF3L, IRF2BP2, CCDC12, MTHFR, COPS7A, NOL11, MEX3B, POLR1H, ARPC1B, ABCC4, SMYD5, NUP214, TLN1, KDM6A, IGFBP5, MED30, CDH24, NUDCD3, PDAP1, PDGFRA, IFT54, MXRA7, CAMK1, YBX1, CTCF, ABCC10, TMEM141, MRPL41, RAE1, CD68, ANKRD54, LYRM4, MAPK6, DVL2, RABEP1, BRD2, DMXL2, MMAB, ZNF71, EHMT1, LSM8, H6PD, BORCS6, RXYLT1, NUFIP1, HFE, MED18, SLC2A4RG, TARBP1, UROD, ZNF606, GPX4, CDK13, CYP20A1, CD58, DFFA, EIF3K, PEX26, SOX9, SMC6, TMTC3, ITFG2, TNFSF12, MOCS2, CEP164, TPT1, BAIAP2, SWAP70, SPAG16, CHORDC1, DDAH1, NRM, RPS19, FYN, MFSD12, RCCD1, ELOVL1, GPS2, SPPL2B, PIP5K1C, FAM174C, RALGAPA1, EEF1AKMT3, CACTIN, CEP83, APAF1, MATCAP1, SRF, FBXO6, LRRC49, OSBPL7, PAFAH1B2, UBR2, CKLF, SCN1B, POLR2E, SOD2, PPP1R15B, ATP23, RNPC3, MIEN1, AHI1, TSR1, PWP1, SAFB2, TRIM39, HP1BP3, AMFR, RPL21, STK25, CTTN, B4GALNT1, CES2, CCNB1, MYH10, NAA38, COPS6, SLC35B4, GNA12, MDC1, TRAK2, PAXX, DDOST, IKBKG, GEN1, CCDC71L, FAF1, DEDD2, DOCK9, GFUS, PPDPF, OXCT1, TAF12, NUDT12, ELL, EMC1, SMARCD1, NCLN, GOLGA8B, SAT2, STRADA, ZNF362, R3HDM2, GTF2H4, HLA-B, EIF3B, TMEM256, ETV4, SNAP29, E2F4, NSUN5, OGFOD1, MMP16, NLGN2, ATG4B, ARPC1A, MAP4K2, ALKBH2, ARRB2, COMMD7, MIIP, ADGRE5, THAP2, PRKAB2, DAGLB, FBXO28, FAAP100, AIMP2, ATP1A1, SCAP, POLH, GTPBP2, SLC4A2, ARRDC3, LRRFIP2, NOL12, VPS54, ZNF394, PCGF1, ZNF418, AGTRAP, NOP9, G6PD, D2HGDH, CHD9, BLTP3A, MBD3, FOXJ3, POLM, PAM, C14orf132, CCM2, DCP1B, SEMA5A, RANGRF, CAMKK2, DDIT3, MRPL53, PYROXD1, MVK, RPL15, MEMO1, USP48, HEATR1, EIF5A, CLIC4, ZMYND19, RAI1, SPDL1, PABPC4, DNAJB1, ALDH1B1, N4BP1, MELK, CHST14, FAS, MTPN, METTL3, KLHL18, CAVIN1, ZFYVE19, CORO1C, TMSB10, ADGRB2, CRTC1, RGS14, SCFD1, KHDRBS1, NCOA4, RPL10A, MED11, SCFD2, DUSP3, P3H4, NDEL1, ADAMTS1, RAB23, IFIT3, CRKL, PAFAH1B3, ATF5, TIMM13, ZNF146, CCT7, RCN2, CHD3, UBA52, DPY19L3, ZGPAT, SSH1, KGD4, GET4, PPP3R1, ING5, MICOS10, SNRPD1, SIRT7, BMAL2, GPT2, ZNF776, PICALM, UBE2E1, ALS2, CHMP4B, THOP1, RPUSD3, VPS8, OSBPL10, UQCRH, MAP2K4, THY1, H2AX, ATG2A, SORD, RPL19, UNG, C19orf25, ZFP64, BTBD1, THRAP3, RPL30, ATP6V0A1, ZNF587, TUBA1C, TRMT61B, RPN2, ISCU, PTPN23, PMS2, ENDOG, IRX3, IFI27L2, PNRC2, SFXN5, ARRDC1, FBXL18, NLRP1, MTFMT, ACER3, TAF6, UBE2E2, ACADM, STX12, CENPX, ATP6V0B, ZDHHC9, CBFA2T2, RAC3, SMURF2, TRADD, SPTAN1, ETFA, CCZ1B, PIK3R3, TECR, DNAAF5, SMARCAD1, KMT2D, NUCKS1, SSBP4, ESYT2, PHLDA3, ARF5, TRMU, PPP1R18, RALY, SND1, ACIN1, RNF11, DNAJC17, ATXN7L3, POLR2F, CBL, YIPF4, TAP1, GORASP2, ATOSA, SMG6, ARL16, MLX, NFIC, CPEB4, VARS2, FOSL2, TADA3, GAS2L1, TM9SF1, TTC14, ZFP90, AHCY, CCDC28B, RPGRIP1L, C1orf53, MED8, GCC1, OPA1, DCAF7, MFSD11, RBM28, PRKAG1, GIN1, HMGA2, FLOT1, GSDMB, ICE1, ATP13A2, SERPINB8, OSBPL9, RPS6KA2, ROCK2, AURKB, GSDME, CAAP1, RBM23, ABCF1, PTN, TRIM4, OSBPL3, TNS3, RAB11FIP5, NPDC1, PRKAR1A, SPOCD1, IMMP2L, CDK5RAP1, LARP4, ESS2, XIAP, SLTM, UBA6, OXLD1, MOGS, RPL36AL, BCL2L13, ATAD1, PRMT5, TWF1, IFT25, IGFBP3, SGSH, SKIL, NPLOC4, B3GNT9, NPR2, SLC66A3, RASSF8, ERAL1, RETREG3, VPS33B, DDX27, PRAG1, NUDT2, HMBS, TANC2, PGAP1, PRKAG2, EGFL7, TMEM181, NT5C3B, CYB561, BRMS1L, CLCN6, TYSND1, TUG1, NASP, HDLBP, BLCAP, RNF26, TMEM87A, MICU2, EFL1, DEGS1, CDK12, RPP25L, ATP6V1E1, TMEM237, GPD1L, WDR44, THAP4, BRAT1, BCDIN3D, CTDNEP1, NDUFS5, ZNF623, MON2, NDUFB1, NIPAL3, ESCO1, SET, MTAP, NFYC, SRSF10, SRRM1, ATP5MJ, DYNC1LI2, TRIP11, GPR108, DDX6, YWHAE, SIGMAR1, XPO5, RPUSD2, HINFP, CEBPD, DNAJA2, TSPAN5, JUP, INTU, KCTD11, NEDD4, SLC38A10, PPIP5K2, TIMCC, GNL1, SNX13, KLHL9, MFN2, ZNHIT6, RGS12, ZNF789, MRPL12, MAD2L2, MCM7, MACF1, IMPDH1, EHD1, MYG1, VAMP2, MEX3D, TRAPPC2, PSMC3IP, COPG2, HMGCL, TRUB1, RAD17, TBC1D13, CERS5, ACAT2, PPP1R12A, CIC, RAB22A, ZNF316, TRIP10, DUSP22, MAN2A2, PLEKHH3, SAXO6, LFNG, OSBPL8, MICALL1, RFNG, DGCR2, YKT6, AHDC1, ABHD13, LRP3, PDP2, GSK3B, SLC36A4, INF2, METTL23, ZPR1, NECAP2, SMARCD3, HTRA2, AKAP11, GABBR1, ZC3HC1, LPIN1, RAD1, ZNF766, CYCS, UXS1, HDGFL3, TBC1D15, SGSM2, CRBN, PER1, MLEC, RTEL1, CEP112, ATXN3, MTMR4, DDX24, IFT74, CAPZB, GALT, GNB3, DIRAS1, PYCR1, PYGB, NDUFS7, SEC61B, SZRD1, PDXP, GPS1, ZBED8L, FXR2, BUD13, EIF4A3, HDDC3, TJAP1, PILRB, POLG2, GOLGA5, ZBTB40, KDM5B, ABHD3, DCTN2, ZKSCAN5, COX7A2L, ERF, FXYD5, STAU1, AZI2, VPS39, CIPC, HMG20B, EGFR, RPS15, ARHGEF1, RACGAP1, TMCO4, DHX33, TOMM20, TRAPPC14, IER3, PPIE, UBAC2, SDC1, ECHDC2, SPTLC2, SRSF2, PSORS1C1, FKBP4, KDELR2, MRPS10, PDIA3, GMPR2, MLLT3, RHEB, CPSF4, PYGO1, SPOUT1, SCP2, DNAJC19, MATN2, PFDN5, USP5, PSMA2, AK6, HES6, WDR11, ZNHIT3, AIFM2, CDCA4, ATOX1, RPS10-NUDT3, INO80B, PPP1CB, NOTCH1, GCAT, GBA2, CCDC32, CLBA1, LGALS8, ZDHHC12, G6PC3, ZNF526, PNRC1, LIMA1, NISCH, IL11RA, SLC25A10, GSK3A, ACTG1, MRPS18B
